Paper: PMC11982363 (part 1 of 2)
Gene lists read by software from the paper's tables and supplementary files (Rummagene). Names were converted to human gene symbols, whatever the organism studied; row order is not kept.

Column: 41598_2025_95463_MOESM2_ESM.xlsx-S1_HMEC_PrEC_Kmeans-Supplementary_Table_1_Details_of_data_in_Figure_2_A
Genes (2051): RGS16, KLHL15, RPS4Y1, SLIT3, ARHGEF39, ANXA9, GRIN3B, CYP4X1, MMP2, TMT1A, TRDMT1, HSPB8, INHBA, NGEF, SCN4B, MNX1, NUDT7, PCDHB9, TGFBR3L, IGF2, GLIPR2, RND1, ZPLD1, MNS1, CHTF18, BNIPL, ASTN1, NAP1L2, FBXO43, EDA, FKBP5, CLNK, IRX1, NTNG1, KANK4, PLEKHA7, PTPRJ, CLDN5, HOXD8, ATP8A2, GOLGA7B, EPB41L4A, SPANXB1, PRIM1, LIPJ, CFHR4, TGM3, HSPB2, CCDC8, SH2D5, IGFL4, CALHM2, RTN4RL1, PCDHB11, ICAM1, ARPC5, DONSON, NYNRIN, CXCL17, PLXDC2, FOXL1, MUC16, HEY1, CALCOCO1, ZFHX2, THEMIS2, PMP22, RAPGEF6, CD40, ABCC2, CIMAP1B, CRTAM, TMCO4, GIMAP8, PRB2, KLHDC1, AQP9, DGAT2, TNFSF12, EDN2, DEFB130A, BRINP1, MDK, TMEM184A, DAPK2, CDCA5, OSM, MMP7, FSD1, RPS4Y2, ZFY, INCA1, CYP2S1, PSG8, RNF152, MTARC1, ST6GALNAC1, ADAMTS6, G0S2, SEMA4D, SPC24, JPH3, LOC124900467, UQCRB, CWH43, FAM221A, MGST3, ADIRF, FLVCR2, CLIC6, TMEM156, FBXW10B, MFNG, RTP4, MCM10, XRCC3, SCN9A, GLS2, C5, MMP3, SOBP, DDX3Y, ULBP2, PTPRR, TDRD12, CDC25B, RAMP1, COL4A2, NAALADL2, MEDAG, TSSK6, PINLYP, FCRLA, NETO1, TMEM132B, SWT1, SLC25A23, GUCA1B, TSPAN15, SEMA3A, CENPP, SLC25A41, PEX6, LGALSL, CYP4F2, EBF1, CDC20, CHN1, SLC52A3, SLC15A3, HECW2, CDCA3, ADAM19, CYP2C18, NREP, VSIG10L, SIDT1, PLA2G7, NATD1, TSPAN1, TNC, ZBTB20, TET1, RAD51AP1, KRTAP19-2, TSPAN3, SHF, ADRA1B, FSTL1, HIC1, LAMA1, H3C2, RHBDL2, SERPINB4, HOXC8, SYNPO, SAMD9L, DBNDD1, DNASE1L3, ADCY1, CLMP, LARP6, TEX15, KLK11, HELLS, C1orf167, TFPI2, ENTPD3, SPATA6, TFPI, NUPR2, CMTM3, CAMTA1, GPR183, CCNB3, SNAP91, SKIL, MUC19, VAX1, ISL1, IL18BP, ROPN1, FA2H, ARHGEF16, TNFSF10, DOCK8, EEIG2, MAPK10, NDRG2, FAT4, FAM229B, ERICH2, YPEL5, ZYG11A, PROC, ALDH1L2, MTFR2, SH3KBP1, PIK3C2G, LTBP3, CYB5R2, PIERCE2, TLX3, PAPPA, CXCL11, CEACAM1, FAM171A1, PHGDH, HBB, NOG, PCDHB5, NFKBIZ, BLID, RLN2, ENKUR, LYNX1, CDH2, CD5, AKAP4, TLR1, ADAMTS14, AKAP12, MRAS, LIMCH1, CRISPLD1, MCM5, NCAPG2, ZNF695, VILL, GRAMD2A, EGFLAM, CAPS2, PCDH20, DAB2, ALDH3A1, CLDN1, ARC, AARD, GDPD2, B4GALT4, HES2, XAF1, MELTF, PACSIN1, PLCE1, SORT1, ASPRV1, GPNMB, PIM1, MERTK, PDCD1LG2, NNMT, GPR153, KLK10, PXMP2, HUS1B, NIBAN1, C11orf91, BCAS1, LOXL2, TM4SF1, PCSK9, EGFL6, GINS1, FBXO2, BST2, L1CAM, CDCA2, CXXC5, RHOH, SPMAP2, PI3, CAPN5, SPEF2, TPST1, FXYD3, FAM171B, TNRC6C, ATAD5, C11orf96, IDI1, SPRR2F, SPANXA1, RIIAD1, GCNT3, GGTLC1, UBE3D, DNAI2, DLGAP5, FOXM1, HTR1D, AMTN, LRFN2, FAM81A, ADGRF4, ZG16, EGR3, PLIN4, CARD14, RIPPLY2, H2BW2, ALDH5A1, BIRC5, C8A, CAPN8, PWWP3B, MTMR8, H3C15, DNAAF3, TPRG1, DHRS9, MARCO, FLG, MCOLN2, NR4A1, RERGL, IGFBP5, QRFPR, BEX4, CDKN2B, SLC15A1, MITF, RAB19, RTKN2, RGS18, TBC1D31, SOX9, LIMS2, DPYSL3, ENPP5, FGF5, SORBS2, TEX19, SUV39H1, CNN1, DUOXA1, OAS2, SMOC1, CSF1, H3C4, PSG2, HOXB13, POTEI, DNAH17, ISG20, WNT9A, ORC1, SPON2, CDKN3, SAA4, THBS4, INPP4B, TEK, DNAJC6, ABCA7, RHBG, TMPRSS11D, SULT1E1, IKZF1, GINS2, YPEL2, RASA1, GPX2, OSBPL7, CCNE2, FBXW12, GRM2, CCK, OLR1, MEST, FMO4, LEKR1, FZD2, DHRS3, CGN, PLK1, UGT1A8, SHISA2, REPS2, DEDD, CLIC3, TACSTD2, GRB14, PGLYRP4, LPXN, BLMH, RHOBTB3, FRAS1, ESR1, YLPM1, LCE3A, IGFBP2, NEURL3, EMP1, AIFM3, EGLN3, GPM6B, SYT17, PLXNA3, BCL2A1, SCD5, AQP3, ANK1, KIF7, PYGO1, PDPN, CENPH, CRISPLD2, KRT19, JAM3, BEND6, TRIM63, CC2D2A, CLCF1, ZNF570, EMILIN2, CPT1C, IGFBP4, UBALD2, MLLT11, SAPCD2, PI15, SLC6A2, SLC44A2, SMIM24, RBMS3, RFX2, LTBP2, CDCA7, CRABP2, CALCA, TSHZ2, NDRG4, TRAF3IP3, FAM3D, SELENBP1, CNNM1, TSPYL5, ACSM5, SUSD5, SAMD9, ATP6V0A4, GABARAPL1, FOLR1, GLYATL1, SFRP1, PRSS23, RRAGD, EID2B, ZNF519, GOLT1A, MMRN2, CEP68, CCDC69, KCNV1, BICDL2, OLFML3, ZNF827, NRXN1, FAM167A, MVB12B, C12orf56, NCALD, TESMIN, COL1A2, WNK2, TUBB2B, BTBD8, SLC6A14, PRKCA, PNPLA3, COL6A1, OXCT2, SERPINB9, LCE5A, CHRM4, TMPRSS4, MLPH, HMSD, THY1, ADAMTSL4, CYBRD1, IL36G, ERBB3, RNF207, CELF2, ABLIM3, PPL, TRANK1, TTC9, STOX1, KRT27, TRABD2A, HOXA13, MYO5B, SLC37A1, DDIAS, NTN1, ARHGEF40, SMIM5, KLK13, MAP6, SYNGR1, HCAR1, ITGA1, PTPN20, ICAM2, SUSD2, APOBEC3F, MAP2K6, SPRR2E, SLC30A10, TMTC1, TSPAN8, HK2, FADS1, SYT14, KHDRBS2, ATP9A, IL1B, KCNMA1, SPANXC, UCP2, KDM5D, BTG1, ADAMTSL3, PPP1R1C, FAM117A, DISC1, TREM1, H2AC13, PLCD1, DNAJC15, COXFA4L3, SCNN1A, CLEC4C, LCE3E, C1orf74, TCN2, DLX4, HTR3E, MOGAT1, LMNB1, TGFBI, LYPD5, ABHD8, COBL, EPDR1, RASSF4, OPLAH, GBP6, DMBX1, KIF2C, EPB41L5, DIRAS3, ENO2, SLC12A5, RAB37, CA12, CCDC136, P3H2, SH2D1B, ANGPTL4, GJA4, ASB9, ALDH2, PCLAF, SLC16A5, L1TD1, POLQ, CASP10, IRF6, LY75, IFI44, CEACAM6, IGF2BP3, NTM, ZBTB46, MYH15, ULK1, GPAT2, DHRSX, COL12A1, LEAP2, FBP1, FGFR3, RNF208, PHYHD1, IL31RA, C9orf152, EDAR, STX19, LAMA4, SLC2A10, SLC27A2, TMEM158, PLP1, CCDC169, ID2, SPATA17, TRAIP, ODAD1, TENM2, HSD17B13, RIMS3, FAXDC2, WDR5, PLCB4, RCSD1, LURAP1L, AADAC, UTY, GPR143, TPM1, CAMK2B, CAPN6, ZNF610, ITGB2, E2F8, KCNK15, LEMD1, CIB2, EPB41L1, CYP4B1, PSG5, MME, SBSN, OSR1, SEPTIN8, HLA-DRB5, QTMAN, TMPRSS13, CMPK2, NPM3, GJB6, TMEM132A, APCDD1, SLC30A8, SLC39A2, MTARC2, BEND7, PRODH, RET, GPRC5B, OIP5, ITGB6, FSIP2, TIMM21, VSIG2, SLC1A3, CLXN, MISP, KRT28, CDK1, POLE2, TTYH2, POPDC1, SOX2, PKN1, TNIP1, GNGT2, MEI1, SERPINB3, TP53I11, DHCR7, VSTM2L, CIDEA, NGFR, NCKAP5L, FN1, WNT5B, BMP4, KLK8, VGLL1, C11orf87, JPH2, S100P, CXCL3, GLB1L2, TRPM2, SATL1, CCDC192, SCN2A, ZFHX4, NALF1, ARHGEF17, CDKL2, SEMA3D, ZNF488, NET1, POLE, PCYT1B, OR4N2, CBLN3, PLPPR5, ANO7, HOXC4, CRCT1, RGL3, SGO1, AK9, PROS1, NPAS1, POPDC3, SVEP1, SIX1, ZWINT, SPOCD1, TMEM47, ETV3L, FAM181B, SLFN12, INHBB, SLC26A7, SLC26A4, HIVEP3, DAGLA, SACK1E, TUBB3, STIL, CDH13, TTK, CEP19, FST, MESP1, DDX43, DLX1, EDN1, MAP3K8, CRACDL, KIF12, ZNF367, PCOLCE2, L3MBTL1, IFIT1, SLCO2A1, TCF7L1, DBF4B, MACC1, DPP4, GDPD3, GJA3, LOXL1, FBXO32, LCE1C, ANKS1B, IGFL2, FBXL16, LCE3D, GYG2, KCNK7, LARGE1, NKAIN2, KLK4, SOSTDC1, RIPOR2, ARMC3, SDK2, EIF1AY, KIF9, NUTM2B, LAMA3, LNX1, BBOX1, RNF180, CRIP3, PAIP2B, INSYN2B, MAN1A1, IRAK2, SH3BP2, DUSP10, CSF2, GRHL3, SMIM22, PSG1, SPDEF, C3, TONSL, DLX2, MYO7A, ASCL2, UBE2H, ATP12A, ITGA4, LMCD1, WNT7B, LAMB3, ACP1, RALGPS2, SCNN1D, H4C4, PLEKHB1, ZNF556, ANLN, PLCZ1, GAREM2, EHD3, GAS1, CHRNB2, CRYBG2, USP9Y, KRT4, ZNRF3, SNCG, BICC1, PDE1C, LY6D, C1orf185, MRAP2, NOL4, MMP9, SPARC, RAB42, SLC22A2, OGDHL, CLDN14, CUX2, MCM2, HOXD13, STARD9, SLFNL1, SELPLG, PRSS27, KRT24, TOM1L2, PCDHGA8, GPRIN2, MCF2, RHCG, CPPED1, GRIN2A, TMEM233, MAB21L2, GGTLC2, CCNJL, PFN4, SHC4, FGF9, ARMCX4, ARHGAP29, MMP10, ERAP1, TNFRSF10C, KLF6, BMP7, TSPAN32, BRCA2, NACAD, CYP4F11, MIA, IL21R, SLC23A3, SMIM1, TMOD2, CGREF1, FAM78A, IGFL3, ABCA3, H2AC19, DNAAF19, CALB1, ELF3, KYNU, SKA3, DOK4, OR8U1, UPK2, VSIG8, FMO2, LMO7, HOXC6, HEG1, CCDC152, ITGB7, IL1R2, LAMP5, TMEM92, HOXB4, MEGF6, TGFBR3, MOXD1, SLC41A2, PLAT, PKIB, ESPN, DUOX2, MCEMP1, THBS2, ADAM23, NMNAT2, CTSZ, MYL9, NEDD9, IL17RD, CTSS, LRRC70, COL22A1, PSCA, RASSF3, IL7R, GRID1, IFIT3, FLYWCH1, KRT32, KRT80, LCE2C, PTPN22, HYAL4, PARP9, PBOV1, ZDHHC2, KRT7, CXCL8, HSD17B2, DNM3, BCL2, TMEM61, KLK12, MFAP2, PLBD1, TTC39A, NPL, TMPRSS11B, GDA, PARP3, SLC46A3, LRRC7, ACOT4, RFLNB, MAP1B, RFC5, APOL6, OR7G1, WDR76, FBLN1, DTL, FGFR4, PGM2L1, CDR2L, AKAP14, SAA2, WFDC2, KIF3C, ANOS1, EML5, SLC47A1, NEIL3, CHST6, GPR19, LHX2, MYO1F, INS-IGF2, MT4, NEURL1B, NOS1, CASP14, SAMD12, IL2RB, PPAN-P2RY11, RDH12, FERMT2, ESCO2, ATP10B, LPAR5, CDKL5, ZEB1, SERPINB2, PDLIM4, CUEDC1, SPESP1, CA8, QRICH2, BIN1, TMEM45B, HVCN1, MAB21L1, H2BC21, DNAH12, NCAPG, FAAH2, RAB26, ICA1, NR2F1, RAB15, CPNE5, CAPG, ERP27, PDZD2, PHGR1, FXYD5, SHC2, SLC39A8, HOXB5, LYPD6B, AOC1, SGO2, PBXIP1, RNF223, PRSS8, APOC1, P2RY1, CTTNBP2, NTRK2, PLA2R1, BATF, CTSV, PRAC2, TCP11L2, LCE2D, LXN, KCNJ18, PRMT8, TRIM43, CHST15, PSG3, PEAR1, CDH15, VAT1, GMNN, SPATA31H1, POTED, KLHDC7B, FGFBP3, INSC, FIGNL1, MPDZ, TMSB15B, SDR9C7, CLEC11A, KLK1, IL11, TMED6, NFE2, STEAP4, LRP2, ELF5, RBP7, NALCN, SPINK7, SLC35F1, DNAJA4, CCN5, GJB4, MAD2L1, C8orf88, DAAM1, GJB2, RBM24, SLC27A6, HERC5, PNMA2, RGS9, PGPEP1, TMCC3, EXO1, ANKRD35, FAP, EPHB2, NEFL, FBLN2, CD302, CIMIP2B, CDC7, CGNL1, CHRDL2, NCCRP1, S100A7A, ARRB1, MEX3B, SV2B, LCLAT1, GDNF, KDELR3, TNFSF9, FADS3, SULF1, SERPINA3, KLK7, AFAP1, FANCA, A4GALT, SHANK2, MX2, GALNT5, TTLL7, FUT2, RTN4R, MARCKSL1, MYZAP, VWF, LIFR, TYMS, SPATA21, LMLN, HHIPL1, PAMR1, ZNF114, INSR, CFAP58, IGSF22, AQP10, GLDC, HOXB7, PF4, LIF, GLI1, TRAF1, TNFRSF9, SOWAHB, MAL, CD24, LOXL3, SMIM21, TTC28, LHX6, ZNF850, RIPPLY3, SCNN1G, PCMTD1, TRIM2, LIPG, SMARCA1, ZNF239, WIPI1, STAC, PKMYT1, SYNM, LAMC2, SLC16A14, ADAMTS4, C9orf43, STARD4, HOXC10, SKIDA1, CCNA2, PTH1R, IL15, IGFBP7, SDCBP2, PLAAT4, CREBRF, CPNE4, USP11, EDA2R, ZNF750, IRF5, SPAG8, TLCD4, CEMIP, AFAP1L2, NOL4L, ADCY7, SLC6A13, KCNF1, GSTA4, ZNF506, FZD8, H4C13, SLC4A1, DDX11, LYLDT1, LOX, CFHR3, XPNPEP3, HRK, SP8, GRTP1, EHF, CFAP92, VNN1, ATL1, ISG15, PTGS1, SLC1A1, NECTIN4, OR7C2, PDZRN3, H2AB2, ACADS, ZNF90, TMEM139, MGP, MSMO1, FRZB, PSRC1, TBC1D1, SYNE4, GRM8, SHISA6, CEL, FGFR1, ZCCHC24, CLDN4, PON3, FABP6, PLSCR4, IL33, TXNRD3, PRR15L, BMPER, PCDHB14, ZNF883, BHLHE41, SLFN13, ABCC11, TRIM34, CLIP3, DPYSL2, PBK, HOXA9, FAM171A2, FUT4, TENM3, KIF18A, CYBA, GPR37L1, PLIN2, MOCS1, ATOSB, SLC47A2, C10orf71, SDIM1, ANPEP, HCAR2, PCDHB7, ZBP1, TSPAN2, GJA5, LRATD1, CST6, HOXB2, PDZD7, PDLIM3, COL5A2, PITX2, GPC6, NID2, IL2RG, PLA2G4C, MGAT4A, TGM2, SLC2A12, MAP3K7CL, SYN2, FKBP10, EPHX4, SUN3, PRR22, PIK3IP1, CYSRT1, NASP, HTRA1, METTL27, SLC1A4, H2AC16, TXK, CRYZL1, CXCL1, GSX1, RORC, MAP1LC3A, TMEM217, COPZ2, GLRB, USP32, KRABD1, PLA2G4D, TREM2, MGARP, A2ML1, SPRR4, OLFM1, GABRP, PLAG1, TBX2, SIM2, DUSP13B, KLHDC9, SPNS2, REEP1, SCNN1B, TMC5, MYH16, LMTK3, HSPA2, THEM5, ACP3, EFHD1, VWA5A, SAXO2, ETV1, PLK4, CPA6, APOBEC3D, ALDH1A3, PLEKHN1, AKNA, TCF7, SHC3, TJP3, KCTD14, ATP2C2, SLC24A3, SANBR, SLC9B1, PLD5, ANKRD65, SERPIND1, FUT3, SACK1C, CENPF, H1-1, CEP83, STC1, LINGO2, CAVIN3, GXYLT2, SPINK5, LIPH, HERC6, MYBL2, SFXN2, RBL1, AURKC, FRY, ADAMTS9, RFTN1, LZTS1, MID1, PSMC3IP, CD6, CXCL2, LRFN1, PAEP, FUT7, KCNJ15, OR51V1, SDR16C5, SLC7A4, CEACAM3, SLC16A9, CHAF1A, PLAUR, GABRB1, IFI44L, FOXL2NB, GUCY1A1, ENOX1, ITGB8, CDT1, PRXL2A, NTN4, ANTXR1, PCDH7, FCHO1, CCT8L2, MAPRE2, PSMG2, LRRC17, HOXC9, BACH2, KIF24, ARMCX2, RIBC2, GAD1, CCT3, SRGN, H2AC17, NR4A2, FRA10AC1, PLA2G4F, ZNF816-ZNF321P, PGBD5, MEIS3, HRG, BLM, PRDM1, TUBB8, CERCAM, RIMKLA, COL1A1, GLT8D2, AURKB, MYEF2, MATN3, CDH8, TAGAP, NEBL, SLC26A11, GDPD5, CXCL14, C10orf67, MYEOV, GLYATL2, CYP27C1, CACNA2D3, OLFML2A, ELFN2, TRIM58, NRG2, TMSB15A, HOXA11, SUSD4, TBX1, CFI, BTC, FBXL7, RPTN, CLCA4, FOXA2, H4C3, RAD54L, C11orf52, NRIP3, TIMP2, HYCC1, MT1F, ZNF709, HPGD, GDPD1, PPP1R3C, SARM1, COMP, ERO1B, CCDC68, CERS4, TFAP4, SPINK6, LFNG, VIT, CENPI, LRRN1, CA11, LZTS3, PHLDB2, SRPX, RGS17, ASPG, BUB1B, TPBGL, KLHL30, CTRC, HNMT, GPR45, FZD7, TMPRSS11F, CERS3, PTN, EVI2A, TMEM106A, RGPD1, GNG2, SLC44A5, GPR160, CYP3A4, PXDN, ACSF2, NAA16, ITGB1BP2, FAM20A, PCLO, PRAC1, SLC35E3, ANKDD1B, STAT5A, MCTP1, PMEPA1, TDRD9, HCAR3, SCRN1, RSAD2, SLC5A12, R3HDML, SCGB2A1, HOXD11, CNTN3, SCEL, MND1, IL32, ISL2, ACOX2, ERN2, TSPAN16, ZBTB32, CFH, EGR1, SNTG1, IFNL1, DEPDC1, ACSS1, ERVMER34-1, EVI2B, MLIP, IFITM1, DAW1, COL9A1, NLRP3, RFC4, OPCML, ZNF415, BMP6, MX1, MAOA, EPS8L1, ARHGAP30, PLAAT1, KRTAP4-2, DZIP1, CCDC149, CH25H, VGLL3, RBP4, GBP3, COXFA4L2, NRCAM, IL20RA, COL2A1, ZNF682, TUB, PEG10, GUCA1C, CD36, PRMT6, RNASE4, QPRT, GPR31, ANKRD33B, MXD3, FAM47E, ZNF419, SCIN, IL13RA2, ABAT, GPX3, ZNF558, ECM2, PLEKHA6, ANKRD30A, ITPKA, C1QTNF6, FUT6, RLN1, ERCC6L, TCHHL1, ANXA11, CENPM, ANKRD40CL, RARRES1, WDHD1, RALGPS1, ANXA2R, BEX1, GLRX, KCTD4, TMEM86A, ME3, LGSN, SERP2, SPTSSB, KRT222, PSAT1, VIM, GNAS, STMN2, CLSPN, SP5, OASL, HOPX, NT5DC4, SMIM14, BTBD19, CCDC80, LIPK, CLIC5, SPRR1A, TRPC1, CARD11, KIAA1549L, CLMN, NCR3LG1, SPRR2B, HS6ST3, IL6R, TMC8, MAGEH1, NAA38, CYP2C9, CPE, RRM2, SEL1L3, SLPI, SPRR2A, ANKRD6, CIBAR2, CDC25A, NECTIN3, CD59, SYNPO2L, CNNM2, MKRN3, SNX10, KRT1, CLDN3, HID1, DIP2C, MFAP3L, GFRA1, SLC38A3, MSLN, TP53I3, PLAAT3, PCNA, IL18, PLD6, TRIM49, TMEM200A, KCNB2, CYP3A5, TPPP, TCHH, RNF213, POU2F3, TLR2, IGSF9B, LRRC3, POF1B, P2RY6, IFI6, PRR9, PLD1, RAB9B, SLCO1B3, FAM114A1, PLPP4, H1-3, PHACTR3, ZNF563, TIMP4, H2AC11, KCNIP3, PXDC1, CAVIN4, CCL20, CDC45, GRIN2D, H1-5, NRP2, CCDC3, CAPN14, H3C10, ZNF608, KLK9, NLGN4X, HS3ST3A1, LRRC75B, KLK5, PSG6, FERMT3, SLC2A14, SLC2A8, FAM174B, KLHL24, TRIM46, ZNF569, CYP3A7, IFIT2, PTGFR, KHDRBS3, JADE1, AS3MT, SLC2A3, FOXA1, TCN1, AXIN2, INSIG1, BCO2, NAP1L5, LCN2, ANKUB1, KLHL5, SAT1, ETV7, TP53INP2, SLC16A7, RTL5, MUC15, TNNC2, PLA2G4E, ASS1, SYT12, NT5M, TOP2A, RGS2, MYADM, RUMY1, SPRR2D, CORO1A, RUMY4, IGFL1, CCDC150, MGLL, CLTRN, H2BC18, MOK, RAB11FIP1, GKN1, DDX60, ANKRD44, NRN1, CKB, TAGLN, CCNG2, GPR162, CHRND, SLC16A4, KCNU1, NLGN4Y, CHD6, DCLK1, SOD3, ABLIM2, CTNNA2, NEFH, RECQL4, ROR1, FAM25A, NTSR1, FEN1, UPK1B, PABPC4L, DRD2, MCM8, SERPINB11, ABCG4, PPARG, CKAP2L, ERICH5, MYO5C, TP53AIP1, HJURP, DRC11, CSF1R, CYP24A1, LIPE, FAHD2A, ARHGAP28, MAOB, IL6, CCDC73, RAB3B, SPSB2, CBS, IFNLR1, FANCB, TFF3, CA10, GAB2, FNDC4, ZNF667, ATG9B, BMF, PRSS36, WDR62, HSH2D, ANGPTL2, EOMES, SLC25A42, PRUNE2, FYB1, HSD11B1, FAM111B, CALHM5, LBH, GINS4, MAP7D2, ST8SIA4, H4C2, CYP27A1, INSYN2A, ARHGAP31, ZNF433, AGR2, PIF1, ACOT11, ZGRF1, PDZK1IP1, PLGLB1, FILIP1L, GPR15LG, COL8A2, TMEM238L, HASPIN, SLC25A27, DDIT4L, PLCD4, PSMF1, NODAL, CRNN, SPRR2G, ATP2C1, GUCY1B1, CAPN3, EDNRA, ZNF385D, NCF2, ANXA6, SLC14A1, PADI2, MSMB, EEF1A2, IL33R, ARHGAP45, NPTX1, KAZN, GPR68, YAE1, KRT83, ANKRD36B, MXD4, UGT1A6, MDGA1, H2AZ2, WFDC12, TWIST1, CSF3, LAYN, ADAM12, HACD4, HOXD10, MPP1, CA9, SYTL2, ADAMTS18, ECM1, CLDN10, GUCY2F, DGKG, SATB1, PDXK, ETNK2, RYR2, HCLS1, LRRD1, OVOL1, OR10G3, FANCD2, ZNF507, DUOXA2, TNFAIP2, CHAC1, CTSH, VTCN1, PAGE2B, ZDHHC11, HS3ST3B1, PLA2G4A, S100A7, KLK6, FAM228B, CSGALNACT1, ROBO4, SLC1A6, PTK6, MSRB3, TDRKH, GNG11, PCDH9, TROAP, DBN1, HMGB2, CEACAM5, FBXO5, GPR161, STBD1, MARCHF4, HS6ST2, APCS, DLG3, LEF1, RIGI, SLC13A5, DPYSL4, GFI1, ACP5, PHOSPHO2-KLHL23, CARD6, GPSM1, HES7, SPEG, FZD10, TDRD6, ARHGEF10L, RHOV, CACNA1A, RBM47, APOBEC3B, OR5M9, PPP1R14A, ISM1, CTLA4, AVIL, ARHGAP11B, LDHD, PXDNL, CXCL16, TM4SF19, STC2, SCML4, NCF1, LCE2A, OAS1, CAMP, SLC2A13, CDYL2, FANCI, ABCA13, SPRR3, H3C7, RRAD, TUT4, CCDC24, PTCH1, BAIAP2L2, MMP24, TRIM36, LOC101929614, BCAS3, SSUH2, IVL, HOXA10, HRCT1, RUNX3, ADGRF1, VSNL1, MUC1, RLBP1, CENPN, MPHOSPH9, HDX, TLR4, MAP2, SYTL4, IL12RB1, PDGFB, SORCS2, UCHL1, CPVL, B4GALNT1, RAB17, FADS2, AHNAK2, IQCF1, CXCL6, FRAT1, CCN6, NPFFR2, CPQ, NUP210, PPARGC1B, EFR3B, CTSC, RAB43, PAOX, IQANK1, MT1E, GRAMD1B, TMEM121, DSCC1, PLPP2, JAK3, HTR1F, ITGBL1, LMO2, CXCL10, PARPBP, SLC7A8, PCDH1, DAPL1, MKI67, PTGER2, FOXL2, ARL14, DTX4, CATSPER1, CLCN4, SOX4, ZP4, C2CD4A, PDZK1, CLDN17, SLC27A1, PANX2, STAR, DNAH14, KIAA0825, PPBP, STK32C, PSG9, MYO16, KLK14, SLC5A1, AFP, GNAO1, PDE5A, SPP1, HES4, RFC3, VWA1, PIP5KL1, KIF11, APC2, SMAD6, MFAP5, FAM43B, CD226, PGF, HTR4, CD96, ZNF793, NEK2, TMEM213, VAC14, DZIP1L, NBEA, MT1M, XPNPEP2, LCE1B, PLAU, KDM4C, SKP2
